Paper: PMC12569193
Gene lists read by software from the paper's tables and supplementary files (Rummagene). Names were converted to human gene symbols, whatever the organism studied; row order is not kept.

Column: 41598_2025_21421_MOESM1_ESM.xlsx-Sheet1-Unnamed_8
Genes (48): PHEX SPG7 KPTN DMD SPTBN2 FBN1 PLEC SPEN LRP5 AEBP1 ALS2 TGIF1 RAG1 ABCG8 FLG NTRK1 EVC IL7R COL4A3 TRPV4 COL1A1 ATAD3A AARS2 APOB SLC26A4 GBA1 EXOSC3 TMEM218 ABCA4 KMT2D MUSK EGF POLG ATP7B CATSPERT HBB AP4S1 EVC2 WDR19 DGUOK LZTR1 PEX1 TMEM67 ERCC3 CHRNE PCCA DYNC2H1 GJB2
